Paper: PMC5708788
Gene lists read by software from the paper's tables and supplementary files (Rummagene). Names were converted to human gene symbols, whatever the organism studied; row order is not kept.

Column: pone.0188916.s009.docx-0-Target; pone.0188916.s009.docx-1-Target; pone.0188916.s009.docx-2-Target; pone.0188916.s009.docx-4-Target
Caption: List of antibodies and clones used to stain samples.(DOCX)  Click here for additional data file
Genes (5): CD19, NCAM1, CD14, CD4, CD8A
